Source: Rummagene, which extracts columns of genes from supplementary tables. Genes are given as human symbols even where the study used another organism, and not in the table's order.

Genes (11): CD80 IL23A CR2 CD28 IL18 IL17A CD19 CD86 HPRT1 CD81 IL6
Column: Data_Sheet_1.pdf-1-Unnamed_0

Paper: PMC11751227
